Paper: PMC7053317
Gene lists read by software from the paper's tables and supplementary files (Rummagene). Names were converted to human gene symbols, whatever the organism studied; row order is not kept.

Column: ijbsv16p1153s3.xlsx-Sheet1-gene
Caption: Supplementary table 2  Click here for additional data file
Genes (71): OSMR, CDO1, CSNK1E, LRRC4, SSUH2, ADCYAP1, RAB25, PPP1R14D, PTF1A, GIPC2, PODN, SOX11, CELA3B, ZNF572, PHTF1, SLC39A14, ZNF677, LRFN5, TDRD5, ZNF264, TRIM22, ZFP82, FUT2, MAP1LC3A, ZNF667, PNLDC1, ZNF569, CHST10, DNAJA4, CXADR, GUCY2C, ADHFE1, EFEMP1, KCNC3, ZNF354C, TUBB6, COX6A2, GPR143, NPY, ALX1, MYO1A, GSDMB, GRB7, CELA3A, ZNF471, ZNF135, EPS8L3, C1orf210, CYTIP, MICU3, WBP1L, POU4F1, ACAP1, RCSD1, AJAP1, GALNT11, ZSCAN12, RNLS, DYNLRB2, ZNF175, FADS1, CCDC106, FUZ, DYRK1B, CDCP1, UBB, GNAZ, RHOJ, NOS2, KLF8, PLEKHG6

Column: ijbsv16p1153s6.xlsx-surv_median-gene
Caption: Supplementary table 5  Click here for additional data file
Genes (13): ZNF471, TUBB6, PPP1R14D, PODN, RHOJ, LRRC4, NPY, KLF8, GNAZ, ADHFE1, MICU3, TDRD5, MYO1A

Column: ijbsv16p1153s2.xlsx-diffSig-gene
Caption: Supplementary table 1  Click here for additional data file
Genes (1875): ZER1, KRT78, PPP1R14D, APBB1, CCNB2, SYNGR1, CXCL14, NMBR, DEFB131A, HOXA5, PPP2R3A, CXCL9, MCM10, RBP2, TIPE3, CNFN, DSTN, PPP1R1A, P3H2, DYNAP, ADAMTS12, RBM24, PPM1L, SORCS1, VEGFD, C1QTNF2, ADAMTS2, ATG9B, PODXL, SAA4, STMN2, SSC5D, USP2, RERG, ALKAL2, CST1, TTK, ANXA10, C3orf85, NFE2L2, LIX1, DDIAS, SGCG, LMO1, SYNM, GAP43, LMAN1L, HOPX, BUB1B, COX7A1, ITIH6, SLC23A1, PTGDR2, PBXIP1, MT1M, MAF, SERTM1, RNF122, GUCA2B, ITGAX, STRIP2, LRRC3, MYL6, RRAS, HPDL, KIF2C, LIF, BARX2, CRNN, EMILIN3, EGR3, ACAN, CLEC3B, DBF4, IGLL5, CHRDL1, CALCOCO1, TAS2R38, CHI3L1, VIT, DUSP1, FGL2, ADAM12, TMEM82, PRKCB, CNR1, CDC45, SDCBP2, KCNA5, TMEM74, SLC15A1, RASGEF1C, MYB, MALL, DNAJC18, TMPRSS11F, RORA, SPINK7, ITPKB, AMER2, NCAM1, UGT1A10, IGL, KLF9, SERPINB12, LYLDT1, WDR62, FAT3, DOCK3, CRTAC1, IGSF11, TCF7L1, ENTPD5, ESM1, CNRIP1, APOA4, GFOD1, THSD4, ECM1, TUB, GPR155, PMEPA1, DERL3, CTNNA3, POLQ, TPSAB1, DUOXA1, DMPK, SLC18A3, RDH12, TPSB2, CDCA2, IGF2BP1, TMEFF2, MAGEA9B, ITLN2, PBLD, GLTP, MYRIP, OTOP3, MEIS2, NTN1, C7, ACTA2, CDKN2A, PRAME, SCN2B, HSPB6, SNTA1, PTGER3, RAB9B, PRPH, CPXM2, FOXJ1, FOSB, SALL4, HOXD12, OSBPL1A, GNAZ, SIGLEC11, BRCA2, HLF, HEBP1, ST6GALNAC6, RNF43, OAS3, F2RL2, CA14, PADI1, SERPINB13, TUBA1A, SLC16A9, TFRC, PLK1, MAOA, ATP1B2, SLC5A4, CHRM2, ITPR1, ILK, KANK2, RGMA, ROR2, GLRX, CXCL10, NPPC, SIDT2, ATCAY, MPPED2, TNXB, ABCG2, RYR2, CAPN14, PRAP1, SOX15, LIPF, BEX4, ALDOC, NCS1, MAPK15, IGFL4, TP53INP2, CHST5, LRRC52, HOXA9, FAT2, LCN6, MOGAT2, SLC46A2, KRT4, RCAN2, GSTA2, MICU3, MAFF, CAVIN1, TLE4, SLC10A4, TMOD2, GPM6A, HSPH1, SLC6A4, RAP1A, GAS1, TREH, NRXN1, PDE1C, HOXB9, GPA33, RASD2, HMGA2, ACADSB, ANGPTL1, ACKR1, C4BPA, PRSS51, ALOX12, BTNL8, ACER2, PLAU, PNOC, ARHGEF25, REEP2, MAGEA2, C1QTNF7, PTGR1, FCER1A, PEBP4, PIM1, WDR72, JUND, CEACAM20, NAALADL1, CYP4B1, SLIT2, KRT5, CCNF, TSHZ3, ULBP1, CHST15, ANLN, DDX3Y, HBB, RXRG, PCLAF, SSBP2, CLEC3A, UNC5D, UNC45B, TMEM47, BTG2, TM4SF1, LHCGR, MUC21, HHLA2, AKAP19, GRIN2D, DHDH, SELENOP, PER1, SLC51B, CYP1A1, SLC30A10, ADAMTS1, DLGAP5, BCHE, TIPE1, AQP7, PPP1R3G, CCDC69, LPAR1, PDLIM3, ENAM, BLACAT1, AKAP6, ADCY5, NKX6-2, DZIP1, VSTM4, NRCAM, ABCA8, CES2, ACE, UBD, PLA2G7, RADIL, NCAPH, RHCG, RHPN1, PDLIM7, PCK2, ALOX15B, TUBB4A, TONSL, C1orf116, TDRD5, GPD1, MFAP5, C22orf23, LTBP4, SAPCD2, CYSTM1, KPRP, CCKAR, AHNAK, GRIN2A, HOXC12, RNF223, PTPRS, ME1, MAPK10, CYBRD1, PNLIPRP3, TMPRSS15, XKR4, EPGN, PDE7B, PPM1K, SASH1, ADHFE1, TSPAN2, PRSS27, JAM2, FOXD2, KPNA2, MAPT, RPS6KA5, SINHCAF, LRRC4, TREM2, NDRG4, FOXI2, CDHR5, RAB3IP, SHISA9, SHISAL1, CHST4, C11orf86, DENND2C, C1QTNF4, SERPINB4, CWH43, PENK, PTPRZ1, APOB, HSPB8, P2RY2, AR, CLCA4, HSPA2, SOBP, PPM1H, HOXC8, CXCL3, VXN, CLIP4, MLNR, TXNDC5, CDCA5, PIANP, PEPD, DDR2, GRIA2, TCEAL1, MAB21L3, UGT2B17, CMTM5, ASCL2, GHRL, ETFDH, SFRP4, ATP11A, ADAMTS14, DEFA6, CHRNA3, TFF1, ARHGAP10, DUSP5, ELL2, LEMD1, PDZRN3, KIF18B, TMPRSS11B, IFNL2, PGGHG, SOX17, PIK3AP1, FOXE1, SPON1, ANTXR2, FANCA, DNAH2, PRKAR2B, HMMR, NECAB1, RPRM, HRH2, PMP2, CYP4F2, ACTG2, ZFP36, BMP3, HADHB, IL17RB, OTOP2, CDH10, HTR2C, CYP2J2, MAGEA11, PDE2A, CITED2, GPX3, GPR52, EFS, LMO3, NOS1, GLP2R, TRIM50, SLC22A17, KIF11, YOD1, VAT1L, NT5C1A, RGS9, ZG16, LRCH2, LGI3, GCNT4, EDN2, MAOB, CSAG1, MFAP2, TPSD1, OLFM3, CYP2C9, SOX21, TRIM29, CIDEA, IL11, MT1A, PCARE, TIMP3, LRRC15, TTC36, EIF1AY, GSTA3, PKMYT1, SVIL, GAD1, LEPR, FERMT1, SELENOM, GDPD3, TPRG1, ADRA1D, ANKRD35, TFF2, TCEAL6, SMOC2, PIP4P2, KAT2B, STK31, ATP6V1G2, CDH3, KCNE2, CACNB2, SH3BGRL, NCCRP1, SBSPON, N4BP3, TBX10, OTC, EPM2A, CLPSL2, TCEAL3, MPP1, SUSD4, LRRK2, TMEM92, KRT33A, TMEM120A, SPARC, EHD3, FAM229B, CELSR3, SLC2A4, HOXC10, BTNL3, LAMC2, MAB21L2, MCM7, RAB15, FNDC1, CTF1, AIF1L, SORBS1, ADGRG4, SMIM5, GBA3, HPGD, DGAT1, TGM3, PRUNE2, SLCO1B3, KIRREL3, INSYN1, CNKSR2, CRHBP, CST2, CASQ2, IFI6, RNF217, RNF222, CLSPN, SLC2A7, PMM1, LIPG, CYP4F12, ATP2B4, FNBP1, GJB2, RUNX1, NIPAL4, NCAPG2, LONRF2, FBP1, TRPM2, HTR7, SLC28A1, DGKB, NAP1L2, MYOM3, RPS4Y1, PSAPL1, KLF8, CLCA2, JUN, CDT1, RNASE1, NPSR1, DSG1, HAS1, ADA, NACC2, MMP9, SPATA4, RSPO2, CCDC198, PDZRN4, TIMP1, LVRN, AKR1C1, B3GNT6, TROAP, MCAM, KCNQ4, TMEM8B, KCNJ13, SYNE1, TTC9, FBLN1, PRDM8, NCAPG, GLI3, ARHGEF26, SULF1, SFRP1, ZBTB7C, WSCD2, GJC1, ZNF185, ANXA1, NR0B2, IL36A, PABPC1L, IQGAP3, SMPD3, PPP1R12B, HOXA10, ADTRP, SERPINB3, PPP1R14A, SLC46A1, P2RX2, OR2I1, ZIC5, CMA1, JAM3, MAP3K20, NSG1, CACNA1C, CA2, ITGA7, ZEB1, ABI3BP, CYP4F22, COLEC12, FAM110D, GGTA1, RBPMS, TGFBR3, SOX9, RBM20, PTX3, MAGEA6, DCDC2, TYMS, PLEKHG4, RFC3, HMGB3, ARHGAP11A, SLC25A34, CREB3L3, CDC25B, F2R, HACD1, F11, SGO1, IGFL3, NME4, CRCT1, FAM180B, TMPRSS11E, MMP7, NUDT10, HEPACAM, KCNH2, BIRC5, XDH, CIDEC, C1orf115, SPP1, ZNF536, RAET1L, KLF4, RNFT2, AKAP12, SUSD2, KCNJ15, LRRC66, GDF15, BARX1, NLGN1, PLCXD3, DHRS11, TMEM252, CHAD, CRISP3, SNAP91, ABCB5, CACNA2D3, DSG3, HIPK4, PGR, TMPRSS11D, LGALS9B, MME, KCNA1, NPR1, COL10A1, ITM2A, GPER1, FAM25C, C14orf39, MAL, BHMT2, CXCL8, MYBL2, ASB5, ATP1A2, COX6B2, CHP2, FAM181B, CD207, SLC28A2, SKA3, FOXP2, CNTN2, CILP2, AQP11, PDE5A, E2F1, RECK, SETBP1, HAVCR1, NAT8, CYP3A4, GSTM1, STARD9, KHK, MKI67, DCLK2, FERMT2, REEP6, S100B, CYP11A1, ACER1, APOC3, JPH2, DMD, KCNN2, MYOT, PCNA, XPNPEP2, CLVS2, HELLS, STPG4, KLF2, CNN1, MYO1A, NDC1, CABCOCO1, FAIM2, CKB, MMP27, MLLT11, DMBX1, KRT20, REP15, NFASC, CLCNKA, SLC6A19, C12orf75, FGF2, IER5L, FAM13A, TKFC, SLC8A1, SCN7A, GJB6, APLN, TNFRSF10B, CAPNS2, CRYL1, COL23A1, NR4A3, TENT5C, FILIP1, MGAM, ITGA11, PRR11, SLC2A5, PRICKLE2, PLN, C1QL1, C3orf18, ACE2, TTLL7, MYOCD, NEFM, TMT1A, BEST4, PROM1, KIF18A, SLURP1, PRELP, CDKN1A, C14orf132, CES3, PDLIM4, PCP4L1, IGFBP3, EPB41L3, CLIP3, FRZB, LPAR3, ST6GAL2, FOXD3, PER3, PLA2G12B, SMYD1, SCIN, TCEAL5, AMPD1, ADH1B, FANCD2, COL19A1, NAP1L5, SYNPO2, ASIC5, NKD2, ZBTB47, CHAT, MEP1B, SATB1, NRP2, ADGRL3, ECRG4, ACTC1, IRF4, PGLYRP3, CC2D2A, CIP2A, ZNF280A, NETO2, UBE2T, FETUB, ID3, HSD17B2, MT2A, SLC7A9, PNCK, COL4A5, KIF20A, GNAI1, LAYN, IGF2BP2, CADM2, PTPRU, PRSS21, BTC, MTUS2, LDOC1, TEF, NR4A1, DLC1, TMEM108, MSLN, SELENBP1, SPHKAP, MAGEA10, SH3GL3, GRHL3, DAAM2, KRT2, CENPF, KLHL41, SYNC, MAST4, ACO2, ZCCHC24, CRYAB, PDE3A, BDKRB1, TCEAL7, ENPP7, MZB1, HADH, LRRN4CL, ENTPD3, CPED1, CRISPLD2, GFRA1, CYP2D6, LY6H, PI16, RNF225, COL11A1, MAD2L1, SLC6A1, PIGR, STMN4, OLR1, TM4SF20, CTHRC1, TOM1L2, FLNC, SLC17A9, AKR1C3, SLC35F1, LRRTM1, UHRF1, LRFN4, GRIA4, MT-ND6, HSPB3, CXCL12, SOX4, NFE2L3, RRM2, BAG3, SLC35G1, RAI2, ROGDI, SLC52A1, GNGT1, TMEM35A, HNF1B, FAM25A, GSTM2, AOC3, SCHIP1, FKBP5, CCL14, TAC1, PTGS1, PALM, KRT13, CH25H, MXD1, HSPB2, ABCG4, SH3BGR, SSTR1, SFRP5, PSCA, TMC7, CDHR2, ASAH2, KRT3, MFAP4, ZSCAN18, CCL18, MYOC, PHOX2B, ADARB1, FEZ1, ITGA9, SMARCD3, ANKRD65, FRMD1, DTX3, ADRB3, HOXC9, LRRC10B, SIX2, CELF2, CDK1, ZNF469, STUM, MSRB3, NDRG2, PCSK9, AKR1B10, CYB5A, HOXA11, SLITRK5, EVPL, CSTA, TMEM238L, ZNF853, ASPDH, SCARA5, EN2, SPAG5, CENPE, FAM117A, TNNI3, LRRC3B, LTF, KIF4A, SMPX, RANBP3L, CDCA8, COPZ2, CFD, CRYBG2, B3GNT8, KCNMB1, CDH19, LYPD3, JDP2, VLDLR, CXCL17, GNAO1, PPP1R12C, JAKMIP2, GRIK5, DES, BNIPL, ALDH6A1, TMEM25, TCEAL2, DCT, MTHFD2, ABCA9, CEACAM6, CFAP221, MYEF2, ANKRD9, ANGPTL7, SPINK2, CSPG4, ACADS, BOC, IMPG2, GSDMC, KIAA0408, CAPN13, TESMIN, ITGB1BP2, PYGM, NEB, MKX, CDC20, ERICH4, PKNOX2, GRP, MYMX, PGA3, C11orf96, DEFA5, FAP, GRPR, CPNE7, C2, ZCCHC12, FXYD1, TNFRSF17, IGFBP6, MYOZ1, MXRA5, TPM2, P2RY1, PRKCG, CREG2, SLC5A5, PODN, TM6SF2, PRIMA1, ALK, ZBTB16, LMOD3, ATOH8, ANGPT1, AQP10, NPY, DLG2, SMIM24, SPEG, SOD3, ZNF695, CRY2, DKC1, BMPR1B, SGK1, EMP1, AQP3, IRX4, CLTB, ADH1C, PGM2L1, DPP6, ETV4, HOXC13, POPDC2, STIL, CCDC107, WASF1, SV2C, FADS6, PITPNM3, SRCIN1, MMRN1, ADAMTSL1, PKP1, VSTM2A, ATP13A4, PLXNB3, NRXN3, ZIC2, MEST, TAGLN3, ARPP21, DSC2, BMPER, ABCG8, TP63, PAIP2B, PRKN, AARD, FBXO32, MCC, KIF26B, TRPC4, TIAM1, AQP4, LAMB4, COL4A6, APOA1, IGFL1, RHOB, CYS1, AFF3, MT1B, EIF4E3, SEZ6L2, MT1E, IGSF9B, TRIP13, ADH7, LRP1B, HSPB7, TPD52L1, TSC22D3, FAXC, LGALS9C, ARSL, HBA2, SLC5A7, RIC3, C2CD4A, IRAG1, KIF23, TTC22, TGM1, EGR1, GNG8, IKZF2, PLIN4, SPDYC, ARL4D, MEP1A, SPRR3, NDC80, STAT1, ORC6, GPAT3, ARHGAP20, MATN3, FABP2, SLC8A2, TOX, NEXMIF, CCDC9B, SYT10, DPP10, RTL8B, NEGR1, BAAT, LYVE1, CGNL1, NLRX1, SPINK5, ANGPTL4, UGT1A4, SCUBE1, MEI1, NIBAN1, IVL, ALDH3A2, CTSE, CPXM1, CAP2, NKAPL, S100A8, ATOSA, UBE2QL1, CAPN9, NAT2, FRRS1L, TMOD1, FGFR4, CALY, NR2F1, AGTR1, HIF3A, TRABD2A, CARTPT, NIBAN2, AGRN, WFDC1, FLRT1, PLA2G2C, FBXL7, KRT15, MAGEA3, SLC39A2, VILL, GPR17, MTURN, RNASE7, PHYHD1, MKNK2, TXNIP, ANKRD53, KRT7, KLF10, PDLIM2, INPP5A, S100A9, SLC28A3, SGCA, CTAG2, SLCO1A2, FRMD6, CLDN2, FLNA, NEFL, SMTN, PKIG, ABCG5, SLC16A7, KCNJ16, ZNF331, MMP12, DSCC1, PIRT, ZNF385B, C5orf46, TFAP2B, SULT1A2, AP1S2, SLC9A4, KNL1, SOCS3, ATP4B, SPRR1A, SLITRK3, COL1A1, CYSRT1, ATP4A, PLIN5, CBX2, SPTSSB, APOBEC1, GLUL, BUB1, CNTNAP2, VIPR2, SLC10A6, DLX6, KLK12, CRABP2, TAC3, LPP, FOXN1, KCNE3, STON1, HJURP, CFHR4, ZNF365, COL5A2, TMEM59L, DTL, ACADL, ANKRD31, TMEM100, CLDN5, BAG2, MPDZ, ABLIM3, DRGX, ZNF471, IFNL3, TENT5B, LDHD, CAB39L, FAM107A, UGT1A7, SNX10, ACKR3, NTRK3, ALDH3A1, FOXM1, TSPAN7, CFL2, CTTNBP2, DHRS1, PTCHD1, RTL5, UGT2B7, CDHR3, SH3GL2, MMP11, GSTM5, VPREB1, ARK2C, GNA11, LARP6, SCARA3, EML1, NRSN1, ARHGEF4, PTGIS, DUSP26, TMEM79, HOXA4, COL1A2, KIF15, CALML3, NR3C2, COL8A1, MAGEA2B, PLCD1, ECT2, ACTN2, LDB3, RECQL4, ALPI, RBPMS2, PAX9, CKS2, SLC9A9, DEPDC1B, KIT, CABP7, INKA2, CADM3, ENPP3, MYLK, NUSAP1, ETNPPL, FCGR3A, CKMT2, SNRPN, MS4A10, MS4A8, KIF14, ONECUT3, DNAJB5, SULT1B1, KCTD8, ARHGEF37, EPHX2, AMH, LGI4, RHOU, FMO2, UGT1A5, A2ML1, TP53AIP1, AVPR1A, ANO5, SORCS3, TMTC1, JCHAIN, SYNPO2L, TGFB1I1, ZBTB4, TMEM40, GNA15, SLC6A11, STOML3, TRIM40, RAB6B, KCNN3, CHODL, EPHA7, MXRA7, SALL2, EXO1, DUSP21, APOBEC2, CCNA2, CKAP2L, TACR2, NRG3, GNG7, SERPINH1, INMT, FXYD6, KCNMA1, GSG1L, NUF2, PHYHIP, LRAT, ADRB2, ACSL5, SLC6A14, ASPM, PLPP7, GYPC, APOC1, POU6F1, AKR1B15, CASQ1, TCP11L2, MUC15, SPARCL1, FOXS1, SLC5A1, ARMCX1, NPAS4, PRRT1, SLC27A6, MSR1, PHLPP2, PLSCR5, CA7, CDCA7, ITIH5, MCM2, GRID2, PDE9A, CLDN1, MCM4, KRTAP4-1, AURKA, FYCO1, CAV1, GRHL1, MYOZ2, MSANTD1, TNFSF12, F5, NPTX1, C3orf70, NFIA, IGF2BP3, S100A14, THY1, SLC60A1, ASB2, LY6G6C, ENHO, NR4A2, THBS2, TMEM154, GAL3ST2, UGT1A1, MMP3, GYS2, GRIK2, LIMS2, AADAC, RRAD, NEXN, SLC5A11, HOXD13, LMOD1, PDZD2, FAM124A, LAMP3, GPRASP1, SBSN, PTPN13, COL3A1, CSTB, BCO1, ELAVL3, RASGRP2, FLG, RGS2, MELK, PITX1, HSPB1, ID4, KCNB1, PLAC9, AK5, NME5, NXF3, MAP6, SLC2A2, SGCE, FGF10, GGH, MTTP, SLC1A5, NGB, COL21A1, CSAG2, GGT6, TPM1, ACOX2, TGM5, PTK7, FABP12, GCG, ARHGEF38, EVPLL, SULT2B1, FABP1, AKR7A3, HPSE2, SMAD9, C15orf62, ADGRB3, SLC25A23, TAGLN, TIMELESS, FANCI, KRT1, FMN2, KCNQ5, FAXDC2, DSP, GKN2, DYNC1I1, MAPK4, CERS3, SLC5A9, C17orf78, CXCR2, BMERB1, IL6, NBEA, ANK2, CACNA1H, ANPEP, SOSTDC1, NDN, KRT32, TOP2A, KLF15, MAB21L1, EPS8L1, DEPDC1, RGS5, PLA2G4D, DUOX1, RAD51AP1, ADAM33, MC2R, PAQR4, SULT1A1, SCNN1B, SLC25A4, KNTC1, ZWINT, ASPA, PLAAT2, GPM6B, DGKG, MXI1, GHR, DNASE1L3, PGC, ENC1, ADRA1A, IP6K3, PBK, PCDH9, DAB1, PHGR1, INHBA, MAP1B, GKN1, CSRP1, PIWIL1, HTR1E, CAMK2A, SERTAD1, INAFM2, MPP7, GBP6, MORN5, RBFOX3, PMP22, SAT2, UPK1A, CD79A, AMTN, ARC, DNMT3B, PARD6G, VWC2, LRP8, TMEM220, NKAIN3, MAPK3, LEAP2, NCALD, MELTF, PLCL1, S100G, REEP1, MMP10, ADAMTS8, TSPYL2, PRRT4, ELFN2, NOVA1, CXCL1, DCSTAMP, UBE2C, ITGA8, KIFC1, OGN, PPL, GABRD, IL1RN, OLFML3, MYL9, PRNP, NACAD, CEP55, PINK1, FBXL22, CLMP, PLEKHO1, EDN3, OSBPL3, HMGCLL1, GSTA1, PBX3, SCUBE2, TNS2, NXPH3, MRGPRF, MTHFD1L, MSX2, PALLD, DIXDC1, TMEM255A, SLC13A2, FOS, PLCD4, ENPP6, PTH1R, CNGA3, PSD, ADCYAP1R1, CPEB1, OR2B6, SORBS2, CEMIP, RHOJ, CDON, CAVIN2, FOXF2, ART3, PRKAA2, NEK2, GLIPR2, SLC39A10, CLU, MAGEA4, CHRNB4, SI, TMEM240, SPINK8, TAFA4, FAM3D, CCL2, PRC1, NPR3, GSN, PLPPR5, PPP1R3C, PDK4, HCAR2, GADD45B, NRG2, CCNB1, GABRR1, HPCAL4, ELOVL4, MYRFL, MAB21L4, CA11, VAMP2, STON1-GTF2A1L, CALD1, CSRNP1, GALR1, PTN, IL20RB, CLCA1, PCDH11Y, SLC26A3, TNS1, SLCO1B1, BLM, EPHA6, CYP2C18, ADAMTSL4, E2F7, KLK11, MDFI, SAGE1, ADH4, PARP14, METTL24, LY6E, KLK13, SACK1C, LHPP, KCNE4, KIF5A, ABHD6, JUNB, ESRRG, TSPAN18, CTSF, MAP1A, CLIC3, FRMPD4, DHRS7, SRPX, NPC1L1, RGMB, ANKRD63, ANKS1B, PLOD3, GTSE1, SECTM1, UGT2B15, ACP3, RAET1E, FOXE3, XRCC2, MT1X, AHNAK2, EZH2, OAT, TUBAL3, PID1, CST11, FOXF1, PDILT, HTR3B, RNF150, EPHB2, GPT, CBX7, HOXC11, VSIR, MT1G, TUBB6, ALDOB, CCN5, PLP1, KLHDC8B, BGN, GABRA5, MAMDC2, TTYH3, FHL1, CORO6, CIMAP2, OSGIN1, PRR7, LIFR, DNA2, CT83, ZFPM2, SEMA6D, SLC7A8, MYH11, CAND2, SLC51A, SNCG, VSIG2, CFAP47, P2RY14, DCAF12L2, CYP4F11, LOX, MAGI2, GPRC5A, MAGEA1, GPR22, GALNT15, MYZAP, SP8, IBSP, CKAP2, MYOM1, ASB11, AMOTL1, POPDC1, GFRA2, TMEM253, MICALL1, DACT3, FAM3B, PKHD1L1, RIMS1, OTX1, CNTFR, DPT, LGI1, ZNF750, ATP2B2, GDPD2, GABARAPL1, TPX2, NCR3LG1, CHL1, ADCY2, ABCC9, MAGEA12, PDZD4, PLEKHS1, ATAD2, LGR5, TRIB3, GEM, ADAMTSL3, HBA1, HOXA13, FUT9, WNT2, VCAN, PCOLCE2, APOE, ACACB, GIP, CCDC146, C16orf89, DMRTA1, OLFML2B, RYR3, SLC7A3, PCK1, TSHB, CEBPD, ATP5PF, NNAT, COL5A1, NLRP6, FBP2, FEZF1, ASPG, SLC12A1, GDPD5, SOCS2, ST3GAL3, HAND2, TINCR, TSLP, WNT9A, GFRA4, SOWAHA, CA1, CPO, DEFB126, ATF3, DTNA, ACY3, KY, NPY2R, SLMAP, C1QTNF6, GINS1, PBX1, CBY2, SCEL, PDE1B, FNDC5, CBR1, VIP, DCN, TMEM37, C8orf88, SDS, ENDOU, DGKA, DSC3, WFIKKN2, PGM5, BBOX1, CD36, HSPD1, PHOX2A, ID1, GRIA1, CNTNAP3, GRIK3, MEX3A, ARLN, CSAG3, MEIS1, USH1G, HDC, EMP3, SPART, SLC4A11, ABAT, TMEM236, RCC2, VSIG10L, BEND5, MATN2
